Paper: PMC12342163
Source: Rummagene, which extracts columns of genes from supplementary tables. Genes are given as human symbols even where the study used another organism, and not in the table's order.

Column: pwaf001_suppl_supplementary_table_s3.xlsx-Sheet1-Unnamed_7; pwaf001_suppl_supplementary_table_s4.xlsx-Sheet1-Unnamed_7
Genes (126): FNIP2, PDPN, STMP1, CD70, FRZB, SRSF5, CYTL1, C2CD4B, TXNIP, PTGS2, PLPP3, ADIRF, GADD45G, PXYLP1, RPS15A, MT1E, GSN, RGS2, C11orf96, PER1, CDO1, SLPI, TGFBR2, PLOD1, VCAM1, NNMT, CD34, GPX3, FN1, DDIT4L, SELENOP, CCDC3, CD9, IFITM2, FAP, ERRFI1, COL3A1, MT1M, CILP, AKR1C1, JUN, GJA1, PGK1, TGFBI, SPARCL1, RPS6, CYB5R3, SOD2, COL1A2, NTRK2, COL5A1, SMOC1, TNC, ECE1, CLEC11A, IL16, CFD, APOD, DGKI, FAM180B, KERA, DPT, RARRES2, ENPP1, LEPR, AKR1B1, ATP1B1, RPL11, CMIP, RHOB, TREM1, PLAC9, MGP, ALDH1A1, MYO10, ANKH, TAGLN, SFRP2, LAMA2, SERPINE2, ABLIM1, ACAN, ZBTB16, SOX4, IFITM3, RPL9, PRG4, RCAN1, TNFAIP6, NPC2, CHAD, MYOC, CTHRC1, ANGPTL5, AKR1C2, CFH, CXCL8, TACC1, NFIB, COL1A1, COL5A2, NRN1, JUNB, SCRG1, HMOX1, DHRS3, MRPS24, NDRG2, OGN, MXRA5, LOXL2, CXCL2, TSPAN2, POSTN, MT1X, FBLN1, HTRA1, FBLN2, RGCC, FOSB, SLC16A3, SERPINF1, NICOL1, TNFRSF12A, ANGPTL7, CYBRD1
